Source: Rummagene, which extracts columns of genes from supplementary tables. Genes are given as human symbols even where the study used another organism, and not in the table's order.

Genes (1256): ABCA2, ABCD1, ABCG4, ABHD14A, ABHD14B, ABHD15, ABHD4, ABL1, ABLIM1, ACACA, ACE, ACHE, ACOT7, ACTA2, ACTMAP, ACVRL1, ADAM15, ADAT3, ADCK1, ADCK2, ADCY9, ADCYAP1R1, ADGRB1, ADGRL1, ADISSP, ADM2, AGAP2, AGPAT1, AGPAT3, AGRN, AGTRAP, AHCYL2, AHDC1, AJM1, AKNA, AKT1S1, ALDOC, ALOX12B, ALPK3, ALPL, AMH, AMIGO3, ANGEL1, ANKRD13B, ANKRD34A, ANO7, AP1B1, APBA3, APC2, APEX2, APH1A, APLP1, APOBEC3C, APOBEC3F, APOC1, APOM, AQP1, ARAF, ARC, ARHGAP1, ARHGAP27, ARHGAP33, ARHGDIA, ARHGDIB, ARL8A, ARMC5, ARMC7, ARSB, ASIC1, ASPDH, ATF7, ATG13, ATG2A, ATG4D, ATG9A, ATN1, ATOSB, ATP13A2, ATP1A3, ATP1B2, ATP6V0C, ATP6V0E2, ATP8B3, ATXN2L, AURKB, AURKC, B3GNT7, B4GALT7, BABAM2, BAG3, BAG6, BAHCC1, BBLN, BBS5, BCKDK, BCL2L1, BCL3, BCL7B, BCL9L, BCORL1, BEGAIN, BET1L, BICRA, BLOC1S3, BMP8A, BMP8B, BORCS5, BRD4, BRSK2, BSN, BTBD2, C11orf24, C11orf68, C19orf47, C1QL1, C1QTNF1, C1QTNF6, C1orf198, C1orf50, C2orf81, C8orf82, CABLES2, CACFD1, CACNA1G, CACNB3, CACNG1, CACNG4, CACNG7, CALHM2, CALM3, CALY, CAMK2N1, CAMK2N2, CAMTA2, CAPN1, CAPN15, CAPN5, CAPNS1, CARM1, CARMIL2, CASKIN1, CASP2, CBX6, CCDC120, CCDC124, CCDC163, CCDC92, CCDC97, CCNF, CCNI, CCNK, CD248, CD320, CD68, CD81, CDC25B, CDC37, CDC42EP1, CDC42EP2, CDC42EP4, CDH24, CDIP1, CDK16, CDK18, CDK5R2, CDR2L, CDT1, CEBPA, CEBPB, CELSR2, CEND1, CENPV, CEP170B, CHAMP1, CHCHD5, CHMP1A, CHPF, CHRNB2, CHRNB4, CHST5, CHST8, CIB2, CIC, CLDN9, CLEC11A, CLIP3, CLN6, CLPP, CLSTN3, CLTB, CMIP, CNIH2, CNN2, CNNM2, CNNM3, CNOT3, CNTFR, CNTN2, COL1A1, COQ4, CORO7, COTL1, COX10, COX4I2, COX6B2, CPLX1, CPNE2, CPNE5, CPTP, CRAT, CREB3L1, CRHR2, CRIP2, CRKL, CRTC1, CRTC2, CS, CSDC2, CSK, CSNK1E, CST3, CSTPP1, CTDNEP1, CTDSP1, CTF1, CTSA, CTSD, CTXN1, CUTA, CX3CL1, CYB5R3, CYBC1, DAB2IP, DAG1, DAGLA, DAP, DAZAP2, DBF4B, DBH, DBNDD1, DBNDD2, DCAKD, DCX, DDA1, DDAH1, DEDD, DEGS2, DENND1A, DENND1C, DHDDS, DISP2, DISP3, DLG4, DLGAP3, DLGAP4, DLK1, DLK2, DLST, DMTN, DMWD, DNAJC30, DNAJC4, DNASE1L1, DOC2B, DOT1L, DPF2, DPYSL4, DPYSL5, DRAP1, DRD2, DRD4, DTX1, DUSP7, DUSP8, DVL3, DYNC2I2, DYRK1B, E2F2, EBF4, EEF1A2, EEF2, EEF2K, EEF2KMT, EEFSEC, EEIG1, EFHD1, EFHD2, EFNA5, EFNB3, EFS, EGR1, EHD2, EHD3, EIF1AD, EIF2AK1, EIF3L, EIF4EBP1, EIF5A, ELF4, ELMO1, ELN, ELOVL1, EMP3, ENG, ENTREP3, EPB41L1, EPB41L4A, EPHA8, EPN1, EPN2, ERAL1, ERCC1, ERF, ERGIC1, ETHE1, ETS2, ETV4, EVA1B, FAAP100, FAIM2, FAM110A, FAM110B, FAM117A, FAM124A, FAM131C, FAM163A, FAM163B, FAM168A, FAM168B, FAM174B, FAM174C, FAM193A, FAM20C, FAM219A, FAM222A, FAM222B, FAM234A, FAM78A, FAM78B, FAM86B1, FAM89B, FARP1, FASN, FBLN1, FBRS, FBRSL1, FBXL16, FBXL18, FBXL20, FBXL6, FBXO41, FBXO42, FBXO46, FBXO7, FCGRT, FCMR, FEM1A, FEV, FGD1, FGF11, FGF19, FGFR4, FHIP1A, FHL3, FIGNL2, FIZ1, FKBP1A, FKBP8, FLOT2, FLRT1, FLT3LG, FMNL1, FN3K, FOSB, FOXJ2, FOXM1, FOXN4, FOXP4, FOXRED2, FRS3, FSCN1, FTO, FURIN, FUZ, G6PC3, G6PD, GABBR1, GAL3ST3, GAL3ST4, GALNS, GALNT16, GAREM2, GARIN5A, GAS2L1, GATA2, GATA4, GATAD2A, GATAD2B, GCK, GDF15, GDI1, GDPD5, GEMIN7, GFRA3, GGN, GIPC1, GIPC3, GIT1, GLIS2, GLMP, GM2A, GMEB2, GNAI2, GNAO1, GNG3, GNG7, GOLPH3L, GPAA1, GPC1, GPC3, GPI, GPR108, GPR137, GPR153, GPRIN1, GPSM1, GPX3, GRAMD1A, GRID2IP, GRIK5, GRIN1, GRIN2D, GRINA, GRK2, GRM2, GRM4, GRN, GSK3A, GSTM2, GSTM4, GTPBP1, H1-10, H2AX, H6PD, HAPLN4, HCFC1, HCFC1R1, HCN2, HDAC10, HDAC7, HECTD3, HGS, HID1, HIF3A, HIPK2, HIVEP1, HIVEP3, HLA-DMA, HLX, HMG20B, HMGA1, HOXC10, HOXC5, HOXC8, HPCAL1, HR, HRH3, HS3ST2, HS3ST3A1, HSPB1, HTR6, IDS, IFITM10, IGF2, IGFBP4, IGFBP5, IGFBPL1, IGLON5, IGSF21, IGSF9B, IKZF4, IMPDH1, INF2, INO80B, INPP5E, INPP5J, IPO13, IQCN, IQSEC1, IQSEC2, IQSEC3, IRF2, IRF2BP1, IRF2BPL, IRGQ, IRS2, ISOC2, ITGB4, JAGN1, JAK3, JAM2, JPH4, JUND, JUP, KANSL1, KATNB1, KCNB1, KCNC1, KCNC3, KCNC4, KCNG1, KCNH2, KCNH4, KCNIP2, KCNJ14, KCNK3, KCNN1, KCNQ1, KCTD13, KCTD17, KDELR1, KDM6B, KHSRP, KIAA0040, KIAA1671, KIF17, KIF18B, KIF21B, KIF3C, KLC2, KLF12, KLF16, KLF7, KLHL26, KSR2, KXD1, LAG3, LARGE1, LASP1, LBH, LDLRAP1, LDOC1, LENG8, LGI3, LHPP, LIAT1, LIMK1, LINGO1, LITAF, LMTK1, LMTK3, LPIN2, LRCH4, LRFN1, LRFN3, LRFN4, LRP10, LRRC24, LRRC4B, LRRC73, LRRC8A, LRRN2, LTBP3, LY6E, LY6G5B, LYPLA2, LZTS1, MAMSTR, MANEAL, MANSC1, MAP1A, MAP1LC3A, MAP1S, MAP2K2, MAP3K10, MAP3K11, MAP4K2, MAP6, MAPK3, MAPK4, MAPK7, MAPK8IP2, MAPRE3, MAPT, MARK2, MARK4, MARVELD1, MAST3, MAZ, MBD6, MBOAT7, MDK, MECP2, MED15, MED16, MED24, MED25, MEF2D, MEIS3, MEN1, METRN, MEX3D, MFAP2, MFAP4, MFSD2B, MGAT4B, MGAT5B, MGLL, MGRN1, MICAL3, MICALL1, MIDN, MKNK2, MLF2, MLLT1, MLLT11, MLXIP, MMACHC, MMP15, MMP24, MMS19, MNT, MOB2, MOB3A, MOCS1, MOSPD3, MPV17L, MROH1, MROH6, MROH8, MRPL4, MRPS2, MRTFA, MSI1, MT-ND5, MT1X, MT2A, MTA1, MTCL2, MTSS2, MVB12B, MVK, MXRA8, MYADM, MYD88, MYG1, MYO16, MYPOP, NAA60, NACC1, NALF2, NAPA, NAT16, NATD1, NAV1, NAV2, NCKAP5L, NCOA6, NCOR2, NCS1, NDUFAF3, NDUFB4, NDUFS8, NECAB3, NECTIN1, NELFB, NEU4, NEURL1B, NF2, NFIC, NFIX, NFYC, NGF, NGFR, NHERF1, NHERF2, NHSL3, NINJ1, NKAIN1, NKIRAS2, NLGN2, NME2, NNAT, NOC4L, NOL4L, NOTCH1, NOTCH2, NOTCH3, NOVA2, NPAS2, NPRL3, NPTX2, NPTXR, NPW, NR1D1, NR1H2, NR2F1, NR2F2, NRARP, NRGN, NRIP3, NRM, NRSN2, NRXN2, NUCB1, NUDT19, NUMBL, NUP210, NUP214, NUP62, NXN, NXPH1, NXPH4, OAF, OAS3, OAZ3, OCEL1, OGG1, ONECUT2, ORAI1, OTUB1, PACRG, PACS1, PACS2, PACSIN1, PAK4, PALM, PANX2, PAQR4, PAX2, PCBP2, PCBP3, PCBP4, PCDHB11, PCDHGC4, PCGF2, PDE4A, PDE9A, PDK2, PDLIM1, PDLIM4, PDLIM7, PEAR1, PEDS1, PEF1, PEMT, PEPD, PER1, PEX39, PFDN1, PGF, PGLS, PHACTR1, PHACTR4, PHF1, PHF12, PHF19, PHOX2A, PHYHIP, PIANP, PIERCE1, PIGQ, PIK3R2, PIP5K1C, PKMYT1, PKNOX2, PLA2G15, PLAGL2, PLBD2, PLCD3, PLD2, PLD3, PLEKHG2, PLEKHH3, PLEKHM1, PLEKHO2, PLK1, PLOD3, PLPPR2, PLSCR3, PLXNA4, PML, PNPLA2, PNPO, PODNL1, POLL, POLR2A, POM121, POM121C, POMGNT2, PPARD, PPARGC1B, PPDPF, PPME1, PPP1R13L, PPP1R16A, PPP1R18, PPP1R9B, PPP2R5B, PPP2R5D, PPRC1, PRAF2, PRAG1, PRCC, PRDM8, PRELID1, PRIMA1, PRKAB1, PRKACA, PRKAR1B, PRMT2IP, PROSER3, PRR12, PRR13, PRR14, PRR16, PRR3, PRR7, PRRC2A, PRRC2B, PRRT2, PRUNE1, PRXL2B, PSKH1, PSPN, PTGES, PTGIS, PTMS, PTOV1, PTPA, PTPN18, PTPN23, PTPN9, PTPRN, PTPRU, PXN, PYCR1, PYGO2, QSOX1, R3HDM4, RAB11B, RAB1B, RAB36, RAB3A, RAB5B, RAC2, RAI1, RAI2, RAMP2, RANBP10, RAPGEF1, RAPH1, RARA, RASD2, RASL10B, RAVER1, RBM14, RBM38, RBMS2, RBPMS, RBPMS2, RDH5, REEP2, REEP6, RELA, REPIN1, REXO1, RFX1, RFX2, RGMA, RHBDD1, RHBDD2, RHOBTB2, RHOC, RHOF, RHOG, RIPOR1, RNF10, RNF123, RNF208, RNF26, RNF4, RNF44, RNF5, RNPS1, RPAP1, RPH3A, RPH3AL, RPL14, RSPO4, RTBDN, RTL1, RTL8A, RTL8B, RTL8C, RTN4R, RTN4RL2, RUSC1, RUSC2, S1PR2, SACK1D, SALL2, SAMD10, SAMD14, SAMD4B, SAP130, SARM1, SBK1, SCAF1, SCAMP2, SCAMP4, SCAMP5, SCARB1, SCMH1, SCN3B, SCRT1, SCRT2, SDC3, SDK2, SDR39U1, SELENON, SELENOV, SEMA3F, SEMA6A, SEMA6C, SERINC2, SERPING1, SETD1A, SETD1B, SEZ6, SEZ6L2, SF1, SF3A1, SF3A2, SF3B4, SGF29, SGTA, SH2B2, SH2B3, SH2D3C, SH3BGRL3, SH3BP1, SH3BP4, SH3GL1, SH3GLB2, SH3PXD2B, SHANK1, SHANK3, SHD, SHISA4, SHISA5, SHISA7, SIAH2, SIDT2, SIGIRR, SIK3, SIPA1L3, SIRPA, SIRT2, SIX2, SIX3, SIX5, SKA1, SKI, SKIDA1, SLC16A13, SLC18A3, SLC22A17, SLC25A1, SLC25A22, SLC25A23, SLC25A35, SLC25A51, SLC29A3, SLC29A4, SLC2A4, SLC2A4RG, SLC35A4, SLC35C1, SLC35D1, SLC35F6, SLC39A3, SLC41A1, SLC43A1, SLC43A2, SLC44A2, SLC48A1, SLC5A5, SLC67A1, SLC6A9, SLC7A5, SLC8A2, SLC9A1, SMAD7, SMAP2, SMARCD1, SMCR8, SNAI1, SNAPC2, SNCB, SNRPA, SNX21, SNX33, SOBP, SOCS3, SORBS3, SOX12, SOX13, SOX7, SOX9, SP2, SPATA2, SPATC1L, SPATS2L, SPEN, SPHK2, SPINT1, SPNS1, SPRN, SPRY4, SPSB1, SPSB4, SRCAP, SRCIN1, SREBF2, SRGAP1, SRM, SRRM2, SRRM4, SSBP4, SSH2, ST3GAL2, ST6GALNAC4, ST8SIA2, STAC2, STIM1, STK40, STPG1, STRN4, STX1B, STX2, STXBP1, SUFU, SUSD6, SYN1, SYNPO, SYT15, SYT3, SYT5, SYT7, SYVN1, SZRD1, TACC2, TAF6, TAPBP, TASP1, TBC1D10B, TBC1D17, TBC1D25, TBCB, TBX2, TBX6, TBXA2R, TCF3, TCF7, TCF7L1, TCF7L2, TCN2, TCTN2, TEAD4, TECR, TESMIN, TET1, TET3, TEX261, TEX264, TFAP2B, TFE3, TFEB, TFG, TGFB1, TGFB1I1, THAP8, THTPA, TICAM1, TIMP1, TIMP2, TLCD3B, TLE2, TLE3, TLE5, TLN1, TLX1, TLX3, TMEM119, TMEM127, TMEM145, TMEM151A, TMEM151B, TMEM164, TMEM175, TMEM198, TMEM201, TMEM204, TMEM214, TMEM222, TMEM229B, TMEM266, TMEM39B, TMEM52, TMEM53, TMEM63B, TMEM74B, TMEM86B, TMEM88, TMEM8B, TMEM94, TMEM97, TMUB1, TNFRSF1A, TNFRSF21, TNFSF12, TNK2, TOM1L2, TOMM34, TOX2, TP53, TP53I11, TP53INP2, TPP1, TRAF4, TRAPPC1, TRAPPC14, TRAPPC9, TRIB1, TRIM24, TRIM62, TRIM66, TRIM8, TSC22D4, TSKU, TSPAN11, TSPAN18, TSPAN33, TSPAN7, TTBK1, TTC28, TTYH3, TUBB3, TUBB4A, TULP4, U2AF1L4, UBALD1, UBAP2, UBE2E3, UBE2R2, UBE2V1, UBL7, UBOX5, UCP2, ULK1, UNC5A, URM1, USB1, USF3, USH1G, USP11, USP2, USP21, VAMP2, VANGL2, VASN, VAT1L, VCL, VEGFB, VPS26C, VPS37B, VPS37C, VSIR, VWA5B2, VWCE, WASF2, WBP2, WDTC1, WFS1, WHRN, WIPF3, WIZ, WNK2, WNT4, WNT6, WNT8B, WRAP53, XYLT1, YPEL3, ZBED3, ZBTB4, ZBTB45, ZBTB7A, ZBTB7B, ZC3H3, ZC3H4, ZDHHC12, ZDHHC19, ZDHHC24, ZDHHC8, ZFHX2, ZFHX3, ZFP36, ZFP41, ZFP64, ZFPM1, ZFR2, ZMIZ1, ZNF142, ZNF2, ZNF213, ZNF219, ZNF275, ZNF282, ZNF341, ZNF346, ZNF358, ZNF362, ZNF384, ZNF385A, ZNF385C, ZNF408, ZNF414, ZNF423, ZNF446, ZNF467, ZNF469, ZNF488, ZNF500, ZNF574, ZNF575, ZNF579, ZNF580, ZNF592, ZNF593, ZNF598, ZNF609, ZNF628, ZNF687, ZNF749, ZNF777, ZNF804A, ZNF808, ZNF835, ZNF836, ZNF865, ZNRF1, ZSCAN1, ZSWIM1, ZYX
Column: 41398_2020_1106_MOESM2_ESM.xlsx-WT_miR-873_targets-Gene_name
Caption: targets in human neuroblastoma SH-SY5Y cells and results were deposited in GenBank (accession number GSE98088)**1**  Data Set 1

Genes (835): ABCD1, ABL1, ACACA, ACOT13, ACRBP, ACTA2, ACTB, ACTMAP, ACVRL1, ADM2, AGAP2, AGPAT1, AHDC1, AKNA, ALPL, AMER1, AMH, ANKRD54, APC, APH1A, APLP1, APOBEC3C, APOBEC3F, ARAF, ARHGAP17, ARHGAP27, ARHGAP31, ARHGAP33, ARHGDIA, ARHGDIB, ARID1A, ARID1B, ARID3B, ARL5B, ARSB, ASPDH, ATF2, ATF7, ATG13, ATG2A, ATN1, ATP1B2, ATRIP, ATXN2, ATXN2L, AUTS2, B3GNT7, B4GALT1, BABAM2, BAG3, BAG6, BAIAP2, BBLN, BCAM, BCAS3, BCL11A, BCL2L1, BCL9, BCL9L, BCORL1, BHLHE40, BICRA, BICRAL, BMERB1, BMP8B, BRD10, BRD4, BSCL2, BSN, C16orf96, C19orf47, C1QTNF6, C1orf198, C1orf56, C2orf68, C2orf81, C9orf85, CABLES2, CACNA1G, CACNG4, CALM3, CALY, CAMTA2, CARM1, CARMIL2, CBX2, CBX6, CCBE1, CCDC86, CCDC88C, CCDC97, CCNB1IP1, CCNF, CCNI, CCNK, CD248, CDC42EP1, CDK18, CDK2AP2, CDKN1A, CEBPA, CELF3, CEND1, CENPV, CEP170B, CHN1, CHPF, CHRM1, CHRNB4, CHST3, CHST5, CHTF8, CIC, CIPC, CIZ1, CLIP3, CLSPN, CLTB, CNN2, CNNM3, CNOT3, CNOT4, CNTFR, CORO2B, COTL1, COX10, CREB3L1, CREB3L2, CREB5, CREBBP, CRHR1, CRTC1, CS, CSRNP2, CST3, CSTPP1, CTDNEP1, CTDSP1, CTRL, CUX1, CYB5R3, CYBC1, DAG1, DAP, DBF4B, DBH, DBNDD1, DCLK2, DCP1B, DDAH1, DENND1A, DENND1C, DLG4, DLGAP3, DLGAP4, DLST, DLX4, DLX5, DMAC2, DMTN, DMWD, DNAH14, DNAJC4, DNASE1L1, DNM1L, DOC2B, DOT1L, DPM2, DPYSL5, DRAM1, DRAP1, DRD2, DTX1, DTX2, DUSP8, DVL3, DYM, DYNLRB1, E2F2, EDC3, EEF2K, EEF2KMT, EEIG1, EFNA5, EFNB3, EGFR, EIF1AD, EIF3L, EIF4EBP1, ELF4, ELOVL1, EMP3, ENG, EP300, EPB41, EPB41L1, EPB41L4A, EPHB4, EPN1, ERAL1, ERGIC1, ERGIC3, ERMAP, ETHE1, ETV4, EVL, EYA1, EYA3, FAAP100, FAAP24, FAM110A, FAM110B, FAM124A, FAM131C, FAM163A, FAM163B, FAM168A, FAM222A, FAM222B, FAM78B, FAM89B, FARP1, FBRS, FBRSL1, FBXL20, FBXO41, FBXO6, FEV, FGD1, FGF11, FHL3, FKBP1A, FLRT1, FN3K, FNDC11, FNIP2, FOXC1, FOXJ2, FOXK2, FOXM1, FOXN3, FOXP4, FRS3, FTL, FTO, G6PD, GAL3ST4, GALNT16, GAS2L1, GAS7, GATA2, GATA4, GATAD2A, GCK, GDE1, GIPC3, GIT1, GLCE, GLI4, GLIS1, GLIS2, GNAO1, GNG3, GOLGA7B, GOLPH3L, GPATCH8, GPI, GPR153, GPSM3, GRAMD1A, GRID2IP, GRINA, GRK2, GTPBP1, H6PD, HAPLN4, HAX1, HCFC1, HCN2, HECTD3, HGS, HIF3A, HIPK2, HIVEP1, HIVEP3, HMG20B, HMGA1, HNRNPUL1, HOMEZ, HOXC4, HOXC8, HROB, HS3ST2, HSF1, HSPB1, ICA1, IDS, IER5L, IGF2, IGFBP4, IGFBP5, IGLON5, IGSF21, IKZF4, INF2, INPP5J, INTS12, IQCN, IQSEC1, IQSEC2, IRF2, IRF2BP1, IRGQ, ITGB4, KCNB1, KCNC1, KCNC3, KCNN3, KCNQ1, KCTD17, KDM6B, KHSRP, KIAA0040, KIAA1549, KIAA1671, KIF17, KIF18B, KIF21B, KIF3C, KLF7, KXD1, LATS1, LCLAT1, LDB1, LDLRAD3, LENG8, LIN37, LINGO1, LMTK3, LRFN3, LRRC3, LRRC37A, LRRC4B, LRRC61, LSM12, LSM2, LSM7, LYPLA2, LZTS1, MAF1, MAML2, MAML3, MAMLD1, MAMSTR, MANEAL, MAP1A, MAP1S, MAP6, MAPT, MARK2, MARVELD1, MAST2, MAST3, MAZ, MBD6, MDM4, MED12, MED15, MEF2D, MEN1, MFAP4, MGAT5B, MGLL, MGRN1, MICALL1, MIDN, MIIP, MKI67, MLLT1, MLST8, MLXIP, MOB2, MOB3A, MOCS1, MRAP2, MROH6, MROH8, MRPS2, MRTFA, MSI1, MT-ND5, MTCL2, MTSS2, MVB12B, MYADM, MYD88, MYO16, NACC1, NAPA, NATD1, NAV1, NCOA1, NCOA6, NCOR2, NDUFA7, NECTIN1, NF2, NFAT5, NFIC, NFIX, NFYC, NGF, NGFR, NGRN, NHERF1, NHSL2, NHSL3, NINJ1, NKAIN1, NKIRAS2, NLGN2, NME2, NNAT, NOL4L, NOTCH2, NPAS2, NPRL3, NR1D1, NRBP1, NRGN, NRIP3, NRXN2, NUBP2, NUCB1, NUP214, NUP62, NXN, NXT1, OAS3, OCEL1, ONECUT2, ORAI1, ORMDL2, PACS1, PAK4, PALM, PANX2, PAX2, PAX5, PCBP2, PCBP3, PCBP4, PCDHB11, PCDHGA7, PCDHGC3, PCGF2, PCLO, PDE4A, PDE9A, PDK2, PDLIM1, PDSS1, PDZD7, PEAR1, PEX14, PEX39, PHACTR1, PHC1, PIANP, PIK3R2, PIP5K1C, PKNOX1, PKNOX2, PLAGL2, PLBD2, PLCD3, PLEKHG2, PLXNA4, PML, PNPO, POLDIP3, POLR1G, POLR2A, POLR2C, POM121, POM121C, POMGNT2, POU6F1, PPARD, PPDPF, PPP1R13L, PPP1R9B, PPP2R5D, PPRC1, PRAF2, PRAG1, PRDM8, PRIMA1, PRKAB1, PRKCA, PRMT2IP, PROSER3, PROX1, PRR11, PRR12, PRR14, PRR3, PRR5, PRRC2A, PRRC2B, PRRT2, PSPN, PTGES, PTPN18, PTPN23, PTPRH, PTPRN, R3HDM1, R3HDM2, RAB36, RAB5B, RAC2, RAI1, RAI2, RALGDS, RAMP2, RANBP10, RAPGEF1, RAPH1, RARA, RASD2, RAVER1, RBM10, RBM15B, RBM33, RBMS2, RBPMS, RBPMS2, RDH5, REEP6, RELB, REXO1, RFX1, RFX2, RGMA, RHBDD1, RHNO1, RHOF, RIPOR1, RNF10, RNF169, RNF185, RNF207, RNF208, RNF25, RNF26, RNF38, RNF44, RNPS1, RPH3A, RPH3AL, RPRD2, RSL1D1, RSPO4, RTL1, RTN4R, RTN4RL2, S1PR2, SACK1D, SAE1, SAMD1, SAMD10, SAMD14, SAMD4B, SAP130, SARM1, SAXO5, SBK1, SCAMP4, SCMH1, SCN3B, SELENON, SEMA4D, SENP1, SERPINB9, SERPING1, SETBP1, SETD1A, SEZ6, SEZ6L2, SF1, SF3A1, SF3A2, SF3B4, SGTA, SH2B3, SH3BGRL3, SH3BP1, SH3BP4, SH3GL1, SH3PXD2B, SHANK1, SHANK3, SHISA3, SHKBP1, SIGMAR1, SIK3, SIPA1L3, SIRPA, SIRT2, SIX3, SIX5, SIX6, SKA1, SKI, SLC18A1, SLC20A2, SLC25A23, SLC25A51, SLC29A3, SLC29A4, SLC2A8, SLC35A4, SLC35C1, SLC35D1, SLC35F6, SLC39A9, SLC44A3, SLC7A5, SLC8A2, SLC9A1, SMARCB1, SMARCD1, SMARCD3, SMG7, SMIM3, SNAPC2, SNCB, SNX27, SOBP, SORBS3, SOX7, SP1, SP110, SP2, SPACDR, SPATA2, SPATC1L, SPATS2L, SPEN, SPICE1, SRCAP, SRCIN1, SREBF2, SRGAP1, SRGAP2, SRRM1, SRRM2, SRRM4, SSPN, ST3GAL3, ST6GALNAC4, ST8SIA2, STAC2, STK40, STOX2, STRN4, STX1B, STX2, STXBP1, SYN1, SYN2, SYN3, SYNPO, SYT7, SYVN1, SZRD1, TAF6, TANC2, TAPBP, TASP1, TBCB, TBXA2R, TCEANC, TCF3, TCF7, TCF7L1, TCN2, TCTN2, TESK2, TESMIN, TET1, TET3, TFDP1, TFEB, TFG, TGFB1, TGFB1I1, THRA, THY1, TICAM1, TIMM17B, TIMP2, TIRAP, TLCD3B, TLE2, TLE5, TLX1, TMEM108, TMEM119, TMEM127, TMEM131, TMEM151A, TMEM201, TMEM204, TMEM214, TMEM229B, TMEM69, TMEM88, TMEM8B, TNRC6C, TNS1, TOB1, TOX2, TP53I11, TP53INP2, TP73, TPD52L2, TPGS2, TPRN, TRAF6, TRAF7, TRIB1, TSC22D4, TSKU, TSPAN18, TTBK1, TTC28, TTLL5, TUBB3, TUG1, TULP4, TXN2, UBALD1, UBAP2, UBAP2L, UBE2E3, UBL4A, UBQLN4, UCP2, USB1, USF2, USF3, USP2, VAC14, VAMP2, VAT1L, VPS26C, VPS37B, VPS52, VRK3, VSIG10L, VWA5B2, WDCP, WDTC1, WIPF2, WIPF3, WIZ, WNK2, WWP2, XKR7, XPO6, XYLT1, YBX1, YBX2, ZBED3, ZC3H10, ZC3H3, ZC3HAV1L, ZCCHC17, ZDHHC19, ZDHHC8, ZER1, ZFHX2, ZFHX3, ZFHX4, ZFP41, ZFP64, ZFPM1, ZFR2, ZKSCAN8, ZMIZ1, ZNF16, ZNF2, ZNF213, ZNF280B, ZNF335, ZNF358, ZNF362, ZNF384, ZNF385A, ZNF385C, ZNF391, ZNF423, ZNF467, ZNF468, ZNF469, ZNF488, ZNF490, ZNF496, ZNF500, ZNF501, ZNF526, ZNF528, ZNF574, ZNF592, ZNF609, ZNF625, ZNF628, ZNF646, ZNF672, ZNF689, ZNF70, ZNF8, ZNF804A, ZNF805, ZNF835, ZNF836, ZNF845, ZNF865, ZSCAN1, ZSCAN2, ZSCAN22, ZSWIM1, ZYX
Column: 41398_2020_1106_MOESM2_ESM.xlsx-Mut_miR-873_targets-Gene_name
Caption: targets in human neuroblastoma SH-SY5Y cells and results were deposited in GenBank (accession number GSE98088)**1**  Data Set 1

Genes (438): ABLIM1, ACHE, ACTMAP, ADCYAP1R1, ADISSP, AGAP2, AGPAT3, AGRN, AGTRAP, AKT1S1, ALPK3, ANKRD13B, APBA3, APC2, APEX2, AQP1, ARAF, ARC, ARHGAP1, ARHGDIA, ARL8A, ARMC7, ATP6V0C, ATP6V0E2, ATP8B3, BBS5, BCKDK, BCL9L, BEGAIN, BET1L, BICRA, BLOC1S3, BMP8B, BRD4, BRSK2, C1QL1, C1QTNF6, C2orf81, C8orf82, CACFD1, CACNB3, CACNG7, CAMK2N2, CAPN1, CAPN15, CAPNS1, CARM1, CASP2, CCDC120, CCDC124, CD248, CDC42EP1, CDIP1, CDK18, CDK5R2, CDR2L, CEBPA, CEBPB, CELSR2, CEP170B, CHAMP1, CHRNB2, CIB2, CLDN9, CLN6, CMIP, CNIH2, CNN2, CORO7, COTL1, CPLX1, CPNE5, CPTP, CRAT, CRTC1, CSDC2, CSK, CTDSP1, CTF1, CTXN1, CYBC1, DAGLA, DAZAP2, DBNDD1, DCAKD, DCX, DDA1, DENND1A, DISP3, DLG4, DLGAP4, DMWD, DPF2, DPYSL4, DPYSL5, DRD4, DUSP7, DUSP8, E2F2, EBF4, EEF1A2, EFHD2, EFNA5, EGR1, EIF1AD, EIF3L, EIF4EBP1, ELF4, ELN, ELOVL1, EMP3, EPB41L1, FAAP100, FAIM2, FAM117A, FAM131C, FAM163A, FAM174B, FAM193A, FAM222B, FAM234A, FAM78A, FAM89B, FASN, FBXL16, FEM1A, FHL3, FIZ1, FKBP8, FLOT2, FLRT1, FOSB, FOXN4, FOXP4, FOXRED2, FSCN1, FURIN, G6PD, GALNS, GARIN5A, GAS2L1, GDPD5, GIPC1, GLIS2, GNAI2, GNAO1, GNG7, GPC1, GPR153, GRIN1, GRIN2D, GRINA, GRK2, GRM4, GSK3A, H1-10, H2AX, H6PD, HCFC1, HCN2, HDAC10, HIVEP1, HIVEP3, HMGA1, HOXC10, HOXC8, HRH3, HSPB1, ID1, IGF2, IGLON5, IKZF4, INF2, IQSEC2, IQSEC3, IRF2BPL, IRGQ, ITGB4, JAM2, JUND, KCNC1, KCNC3, KCNG1, KCNH4, KCNN1, KIAA0040, KIAA1671, KIF18B, KIF21B, KLC2, KLF16, KLF7, KXD1, LBH, LDLRAP1, LDOC1, LHPP, LIAT1, LINGO1, LITAF, LMTK3, LPIN2, LRCH4, LRFN1, LRRC4B, LRRC8A, LY6G5B, LZTS1, MAP1LC3A, MAP2K2, MAP3K10, MAP3K11, MAPK3, MARVELD1, MAZ, MDK, MED15, MEN1, MFSD2B, MGAT4B, MKNK2, MLF2, MLXIP, MMP15, MMP24, MNT, MOB3A, MOCS1, MROH1, MRPL4, MSI1, MTA1, MTSS2, MVB12B, MVK, MYADM, MYD88, NAA60, NACC1, NCKAP5L, NCS1, NECAB3, NEURL1B, NF2, NFIC, NFIX, NGFR, NHSL3, NKIRAS2, NPTX2, NPW, NRARP, NRGN, NUDT19, NUP210, NXN, NXPH4, OAF, PACSIN1, PAK4, PALM, PAQR4, PAX2, PCDHB11, PDE4A, PDLIM7, PEMT, PGF, PHACTR1, PHF12, PHF19, PIP5K1C, PLEKHO2, PLOD3, PLSCR3, PLXNA4, PNPLA2, PPDPF, PPME1, PPP1R13L, PRDM8, PRKAR1B, PRMT2IP, PRR12, PRRT2, PRXL2B, PSKH1, PTPN18, PTPN9, QSOX1, RAB11B, RAB36, RAB3A, RANBP10, RAPGEF1, RASD2, RASL10B, RAVER1, RBPMS2, REEP2, RELA, REPIN1, RFX1, RGMA, RHBDD1, RHOG, RPH3AL, RTBDN, RTL8A, RTL8C, RTN4R, S1PR2, SAMD10, SAMD14, SBK1, SCAMP2, SCAMP4, SCARB1, SCRT1, SCRT2, SELENON, SEMA3F, SEMA6A, SERINC2, SETD1B, SEZ6, SGTA, SH2B3, SH3BP4, SH3GL1, SH3PXD2B, SHISA7, SIRT2, SIX2, SIX5, SKI, SLC16A13, SLC25A1, SLC25A22, SLC25A35, SLC29A4, SLC2A4RG, SLC35A4, SLC35C1, SLC43A2, SLC48A1, SLC7A5, SMCR8, SNAPC2, SNCB, SOBP, SORBS3, SOX12, SOX9, SP2, SPNS1, SPRN, SPRY4, SRCIN1, SRGAP1, SRRM4, ST3GAL2, ST8SIA2, STK40, STPG1, STX2, STXBP1, SUFU, SUSD6, SYT5, SYT7, SYVN1, TAPBP, TCF3, TCF7, TET1, TEX261, TFAP2B, TFEB, TGFB1, TGFB1I1, THTPA, TIMP2, TLN1, TLX3, TMEM222, TMUB1, TNFRSF21, TOM1L2, TOMM34, TP53, TP53INP2, TRIM62, TSC22D4, TSKU, TSPAN11, TSPAN18, TSPAN33, TTYH3, UBALD1, UBE2R2, ULK1, USP11, USP2, VAMP2, VPS37B, VPS37C, VSIR, WASF2, WBP2, WIPF3, WIZ, WNK2, WNT4, XYLT1, YPEL3, ZBED3, ZBTB4, ZBTB45, ZBTB7A, ZC3H3, ZDHHC12, ZDHHC19, ZDHHC8, ZFHX2, ZFPM1, ZFR2, ZNF2, ZNF213, ZNF219, ZNF275, ZNF385A, ZNF446, ZNF579, ZNF628, ZNF687, ZNF865, ZYX
Column: 41398_2020_1106_MOESM4_ESM.xlsx-Sheet_1-Unnamed_4
Caption: To further explore the biological function of miR-87**3**  Data Set 3

Genes (441): ABLIM1, ACHE, ACTMAP, ADCYAP1R1, ADISSP, AGAP2, AGPAT3, AGRN, AGTRAP, AKT1S1, ALPK3, ANKRD13B, APBA3, APC2, APEX2, AQP1, ARAF, ARC, ARHGAP1, ARHGDIA, ARL8A, ARMC7, ATP6V0C, ATP6V0E2, ATP8B3, BBS5, BCKDK, BCL9L, BEGAIN, BET1L, BICRA, BLOC1S3, BMP8B, BRD4, BRSK2, C1QL1, C1QTNF6, C2orf81, C8orf82, CACFD1, CACNB3, CACNG7, CAMK2N2, CAPN1, CAPN15, CAPNS1, CARM1, CASP2, CCDC120, CCDC124, CD248, CDC42EP1, CDIP1, CDK18, CDK5R2, CDR2L, CEBPA, CEBPB, CELSR2, CEP170B, CHAMP1, CHRNB2, CIB2, CLDN9, CLN6, CMIP, CNIH2, CNN2, COTL1, CPLX1, CPNE5, CPTP, CRAT, CRTC1, CSDC2, CSK, CTDSP1, CTF1, CTXN1, CYBC1, DAGLA, DAZAP2, DBNDD1, DCAKD, DCX, DDA1, DENND1A, DISP3, DLG4, DLGAP4, DMWD, DPF2, DPYSL4, DPYSL5, DRD4, DUSP7, DUSP8, E2F2, EBF4, EEF1A2, EFHD2, EFNA5, EGR1, EIF1AD, EIF3L, EIF4EBP1, ELF4, ELN, ELOVL1, EMP3, EPB41L1, EPHB2, FAAP100, FAIM2, FAM117A, FAM131C, FAM163A, FAM174B, FAM193A, FAM222B, FAM234A, FAM78A, FAM89B, FASN, FBXL16, FEM1A, FHL3, FIZ1, FKBP8, FLOT2, FLRT1, FOSB, FOXN4, FOXP4, FOXRED2, FSCN1, FURIN, G6PD, GALNS, GARIN5A, GAS2L1, GDPD5, GIPC1, GLIS2, GNAI2, GNAO1, GNG7, GPC1, GPR153, GRIN1, GRIN2D, GRINA, GRK2, GRM4, GSK3A, H1-10, H2AX, H6PD, HCFC1, HCN2, HDAC10, HIVEP1, HIVEP3, HMGA1, HOXC10, HOXC8, HRH3, HSPB1, IGF2, IGLON5, IKZF4, INF2, IQSEC2, IQSEC3, IRF2BPL, IRGQ, ITGB4, JAM2, JUND, KCNB1, KCNC1, KCNC3, KCNG1, KCNH4, KCNN1, KIAA0040, KIAA1671, KIF18B, KIF21B, KLC2, KLF16, KLF7, KXD1, LBH, LDLRAP1, LDOC1, LHPP, LIAT1, LINGO1, LITAF, LMTK3, LPIN2, LRCH4, LRFN1, LRRC4B, LRRC8A, LY6G5B, LZTS1, MAP1LC3A, MAP2K2, MAP3K10, MAP3K11, MAPK3, MARVELD1, MAZ, MDK, MED15, MEN1, MFSD2B, MGAT4B, MKNK2, MLF2, MLXIP, MMP15, MMP24, MNT, MOB3A, MOCS1, MROH1, MRPL4, MSI1, MTA1, MTSS2, MVB12B, MVK, MYADM, MYD88, NAA60, NACC1, NCKAP5L, NCS1, NECAB3, NEFM, NEURL1B, NF2, NFIC, NFIX, NGFR, NHSL3, NKIRAS2, NPTX2, NPW, NRARP, NRGN, NUDT19, NUP210, NXN, NXPH4, OAF, PACSIN1, PAK4, PALM, PAQR4, PAX2, PCDHB11, PDE4A, PDLIM7, PEMT, PGF, PHACTR1, PHF12, PHF19, PIP5K1C, PLEKHO2, PLOD3, PLSCR3, PLXNA4, PNPLA2, PPDPF, PPME1, PPP1R13L, PRDM8, PRKAR1B, PRMT2IP, PRR12, PRRT2, PRXL2B, PSKH1, PTPN18, PTPN9, QSOX1, RAB11B, RAB36, RAB3A, RANBP10, RAPGEF1, RASD2, RASL10B, RAVER1, RBPMS2, REEP2, RELA, REPIN1, RFX1, RGMA, RHBDD1, RHOG, RPH3AL, RTBDN, RTL8A, RTL8C, RTN4R, S1PR2, SAMD10, SAMD14, SBK1, SCAMP2, SCAMP4, SCARB1, SCRT1, SCRT2, SELENON, SEMA3F, SEMA6A, SERINC2, SETD1B, SEZ6, SGTA, SH2B3, SH3BP4, SH3GL1, SH3PXD2B, SHISA7, SIRT2, SIX2, SIX5, SKI, SLC16A13, SLC25A1, SLC25A22, SLC25A35, SLC29A4, SLC2A4RG, SLC35A4, SLC35C1, SLC43A2, SLC48A1, SLC7A5, SMCR8, SNAPC2, SNCB, SOBP, SORBS3, SOX12, SOX9, SP2, SPINDOC, SPNS1, SPRN, SPRY4, SRCIN1, SRGAP1, SRRM4, ST3GAL2, ST8SIA2, STK40, STPG1, STX2, STXBP1, SUFU, SUSD6, SYT5, SYT7, SYVN1, TAPBP, TBC1D16, TCF3, TCF7, TET1, TEX261, TFAP2B, TFEB, TGFB1, TGFB1I1, THTPA, TIMP2, TLN1, TLX3, TMEM222, TMUB1, TNFRSF21, TOM1L2, TOMM34, TP53, TP53INP2, TRIM62, TSC22D4, TSKU, TSPAN11, TSPAN18, TSPAN33, TTYH3, UBALD1, UBE2R2, ULK1, USP11, USP2, VAMP2, VPS37B, VPS37C, VSIR, WASF2, WBP2, WIPF3, WIZ, WNK2, WNT4, XYLT1, YPEL3, ZBED3, ZBTB4, ZBTB45, ZBTB7A, ZC3H3, ZDHHC12, ZDHHC19, ZDHHC8, ZFHX2, ZFPM1, ZFR2, ZNF2, ZNF213, ZNF219, ZNF275, ZNF385A, ZNF446, ZNF579, ZNF628, ZNF687, ZNF865, ZYX
Column: 41398_2020_1106_MOESM4_ESM.xlsx-Sheet_1-Unnamed_5
Caption: To further explore the biological function of miR-87**3**  Data Set 3

Paper: PMC7708977
